Paper: PMC8339905
Gene lists read by software from the paper's tables and supplementary files (Rummagene). Names were converted to human gene symbols, whatever the organism studied; row order is not kept.

Column: Table_3.DOCX-0-Gene
Caption: clustering and representation in heat map format with Morpheus software2. Primers are listed in **Supplementary Table 3**  Click here for additional data file
Genes (33): CCR7 CD14 CD163 CD274 CD34 CD40 CD80 CD83 CD86 CDH5 CSF1R CSF2RA EOMES GAPDH GATA1 GATA2 IL10 IL6 IRF4 IRF8 ITGAX KDR MIXL1 NANOG PECAM1 PTPRC SIRPA SOCS1 SOCS2 SOCS3 SPI1 TBXT TGFB1
